Gene lists read by software from the paper's tables and supplementary files (Rummagene). Names were converted to human gene symbols, whatever the organism studied; row order is not kept.

Genes (5): ATP5PF, F11, F9, OCA2, TBXT
Column: prm-8-20230032.nxml--F3
Caption: The eighth and final Functions and aspects are described in **Table 2**  Description of Functions and Components for FRAMIOPRCTF6F9F11

Paper: PMC10518249
